Gene lists read by software from the paper's tables and supplementary files (Rummagene). Names were converted to human gene symbols, whatever the organism studied; row order is not kept.

Genes (11): F12 F7 F2 ATP5PF F10 F8 F3 F11 F9 SLC1A5 F5
Column: 41598_2025_24470_MOESM1_ESM.pdf-0-F1

Paper: PMC12627851
